Paper: PMC13500218
Gene lists read by software from the paper's tables and supplementary files (Rummagene). Names were converted to human gene symbols, whatever the organism studied; row order is not kept.

Column: AGE-57-0-s001.xlsx-priv_prot_changing_variants_het-Unnamed_7; AGE-57-0-s001.xlsx-priv_prot_changing_variants_het-Unnamed_8
Genes (161): PLXDC1, TET3, DGKG, FBN3, TMEM102, SOX18, ZC2HC1C, HRC, PRR36, EPB41L4A, ISLR, TMC6, ARRDC1, ZNF638, ARHGAP45, THOP1, GPATCH8, SPECC1, TNC, LIMCH1, FAM171A2, MYOM3, ITFG1, LARP1B, BAALC, COIL, SPHK2, EYA1, EHBP1, TEK, NEUROD2, CDCA7L, ZFHX4, EFS, CLEC4G, PHKB, SBNO2, MAP3K10, DBR1, PSD2, ADGRF4, ZNF606, TTC22, GCC2, FAM161A, NCSTN, DET1, MSRB2, ITGA5, LAMA3, CHD7, BOD1L1, CBY3, SHANK1, SH3BP1, NXPH3, PSMD12, MYO18A, SESN2, CHAF1A, ADARB2, RNF31, ARHGAP31, MYL4, SARS2, SLC9A3, FSIP2, SYN3, PEX5, CDH11, COMMD4, PP2D1, DMGDH, SLC35D1, THEM4, NPR2, TSR3, NOP2, CRIP2, UBXN11, KIAA2012, BSN, MARF1, CRYBG2, ZNF541, TRPM4, NEK9, HSPG2, PHF12, SNAPC4, RABL6, NEK4, AARS1, PHACTR4, TSKS, MAP1S, ABCA7, SVIL, EHHADH, RBM15B, ARHGAP27, RAX2, GPS2, ABCC3, LEPROT, PNPLA8, TTN, UBXN7, RAB3GAP2, ZNF292, ANKRD10, ZMYND11, PES1, KIF13B, KCNH6, MUC16, LEP, SPEF2, KIF17, CPA2, CABP5, DNAH1, ARID3A, LYPD5, SDS, GLS2, NBEAL2, KIAA0232, PHLPP2, ABCA13, ITPRID1, ADAMTS10, GABRA5, MFSD6, BMPR2, BFSP1, CLSTN3, CCDC185, COL6A5, CHRD, HLX, OSR2, PPP1R3G, KLC3, LINGO2, PIGY, RYR1, TINAGL1, KCTD2, CEP95, RAVER2, FARP1, AKNA, CPNE6, LYRM7, PTPRS, GOSR2, TRIM13, PTPRH, GAPDH, G6PC3

Column: AGE-57-0-s001.xlsx-priv_prot_changing_variants_hom-Unnamed_7; AGE-57-0-s001.xlsx-priv_prot_changing_variants_hom-Unnamed_8
Genes (46): TOPAZ1, RELA, LOXL4, CAPRIN2, EMILIN2, SALL2, SLX9, TBXAS1, UMODL1, USH1C, LRRC74B, F9, KATNBL1, PCMT1, GPR156, DMRTA2, XIRP1, INPP5J, PCYOX1, ZNF831, FOXI2, KRT28, LAMA5, MUC16, CYP2C18, HIVEP2, GPR37L1, ANO5, SLC4A8, CALCB, LARGE2, PARG, SYNE1, IQCM, SNAP29, NPFFR1, WAS, CNKSR2, SMYD2, LAMA1, SWT1, OVCH1, DEPP1, MARCHF8, MAP7, CCDC172
